Gene lists read by software from the paper's tables and supplementary files (Rummagene). Names were converted to human gene symbols, whatever the organism studied; row order is not kept.

Genes (27): FAM133B, BET1, CFAP69, TFPI2, RBM48, GTPBP10, CDK6, VPS50, PEX1, GNG11, ANKIB1, CDK14, SAMD9L, AKAP9, KRIT1, HEPACAM2, CLDN12, MTERF1, STEAP2, LRRD1, GATAD1, SAMD9, STEAP1, GNGT1, CYP51A1, FZD1, CALCR
Column: CGE-102-123-s001.docx-0-Gene
Caption: within the 7q21.13‐q21.3 locus, 10 of which were previously associated with clinical phenotypes (Table **S1**)  Table S1 Candidate genes found within the segregating locus on chromosome  Click here for additional data file

Paper: PMC9545274
